Source: Rummagene, which extracts columns of genes from supplementary tables. Genes are given as human symbols even where the study used another organism, and not in the table's order.

Genes (7): CCN2, CD14, IGFBP2, IL13RA1, IRF7, OSMR, SERPINE1
Column: v1.xml-Table_2-GENE

Genes (6): CCN2, CD14, IGFBP2, IL13RA1, IRF7, OSMR
Column: v1.xml-Table_3-Gene_expression; v1.xml-Table_4-Gene_Expression_Tertile_groups

Paper: PMC6731768
